Paper: PMC8141032 (part 1 of 2)
Source: Rummagene, which extracts columns of genes from supplementary tables. Genes are given as human symbols even where the study used another organism, and not in the table's order.

Column: NIHMS1694738-supplement-Supplementary_Table_2.xls-Sheet1-Unnamed_8
Caption: Fig. 3a, with 958 MYC binding sites being significantly down-regulated at this time point (**Supplementary Table 2**)
Genes (1077): PUM3, DMAC2L, ORMDL1, MAN2C1, THNSL1, MCM7, PIMREG, SLC30A1, ANAPC1, GET4, MYO19, RTKN, EIF2S1, SPRY3, RPS19, CENPM, DPAGT1, TXNL4A, BRD9, UFSP1, GAPDH, RPS2, GMPS, SNX27, TAF1D, JAK3, BMI1, PIEZO1, PM20D2, PDP2, ERC1, SYNCRIP, INO80, NAMPT, POP1, PDSS1, HES1, CMC1, CNOT9, OXA1L, SKIDA1, DLAT, CAND1, SCFD2, MTERF3, AATF, ANKRD27, VDAC2, TATDN2, ANP32B, SERBP1, CCNL1, C9orf43, TSC22D1, PAICS, BOLA2, SPHK2, ATAD2, RASA3, LAMC3, AK4, RAD51D, NOP14, HNRNPA0, PALD1, POLR3H, FOXK1, PDE4A, MDM4, SLC20A2, RPLP0, GFUS, RPL36A, CTTN, PRMT3, CCNB1, CALM1, NUMBL, SMYD5, PEX10, ADCK1, HNRNPUL1, CXXC4, S100PBP, PSMA6, NOL7, RUMY1, PSMC4, TUBA1B, FKBP5, RPL8, COQ4, PLEC, CD247, ISCA1, FASN, PAFAH1B2, HNRNPK, QRSL1, PLAC8, ATP5F1E, SPRYD4, SEPHS1, DMAC1, RRP9, U2AF2, SPTBN1, TRPC4AP, PCBD2, CCT8, COPS7A, KBTBD4, USP39, NOP58, NUP42, CIPC, CCNT2, BYSL, OLA1, ARHGDIA, NIFK, HMGA2, L3HYPDH, GART, GADD45B, CUX1, AKAP11, NAA15, TRMT61A, GEMIN7, DDX54, TBCA, RPL32, MAFK, MAPKAPK5, ZBTB35, SRSF1, RAN, PLK3, OR11H1, FAM174C, TTC32, SLC30A7, KREMEN2, SLC25A13, TRIP6, HSPD1, ELF2, CCDC6, RPS27A, KBTBD8, NLN, MYLK4, MBLAC2, TNRC18, UBAC2, RBM28, RRM2, ZNF628, PSMD14, RPS7, FJX1, HECTD1, EIF2S2, RPUSD4, HINT1, MRPS30, MDN1, DHODH, RPL5, EPOP, RRS1, NCOR1, LRR1, RPF2, USP43, RBM3, RPL27, FZD2, RPL14, THOC5, TENT4A, MGAT2, AJUBA, SFXN2, ST13, PAPOLA, RPL23, OR4C46, FRG2B, GNL2, RPL23A, SNRPF, TRMT5, NOC3L, SACS, VDAC1, RPL3, RTN4R, SPEN, GTF3C6, SHISA3, ZXDA, RAD23B, ZBTB5, HMGN2, TNKS2, ADO, EXD2, FASTKD4, YWHAG, CDC16, CLEC11A, BCL11A, NAA20, GRPEL1, PES1, EBNA1BP2, TYSND1, ATL3, FHL2, PSMG4, NDUFAF8, REXO1, FGFR2, EIF4A1, PLEKHG4, BEST4, SMIM12, MTF1, CD320, PPIL1, SRPRB, PCNP, CIRBP, ZBTB25, SNAP47, TMEM192, NUDCD1, GEMIN5, ZNF263, RPS23, ANAPC10, SSBP4, CSDE1, MRTO4, DDX19A, POGLUT1, DBP, ZBTB44, IBTK, SSB, KRAS, GRWD1, METTL1, EEF1E1, HDDC2, SIGMAR1, YBX1, HNRNPD, PPARGC1B, INTS1, NMRAL1, RPL9, NCBP1, SRM, POLE4, GCSH, DDX21, NOP56, UTP4, HHIPL2, FOXN2, CENPF, ODC1, RSL1D1, MLXIP, SLC35E2B, ANXA2, RABEPK, VTI1A, QTRT2, AEN, ADNP, NRARP, BZW2, PTCH1, NHP2, EIF2B5, CEP290, ZNF391, NACC2, MDH2, ANGEL1, ZFP64, RCL1, FCHSD2, SIRT1, SLC29A2, KNOP1, SNX5, CDC123, CHCHD2, USP10, PA2G4, LTV1, DLX3, EIF3H, YWHAH, RIOK1, WDR43, YDJC, CDK6, AMOTL2, RFX3, UQCC6, ANKRD36, IER2, IKBKB, NAE1, GTPBP4, RPS25, EIF5B, TARBP2, PSPH, ELAC2, SOCS4, UNG, CALM2, RPS3A, IMP3, SSR1, SUPT16H, JADE2, LMX1B, ADAMTS1, THUMPD2, ENC1, TWNK, ATR, PWP1, RPL30, TCP1, DDX55, ZC3HAV1L, CD164, GSE1, DOT1L, DDX42, GTF3C2, SNRPD1, ATIC, IMMP2L, CNPY3, PINX1, EIF3J, NDUFAF2, MFSD11, COX20, ATXN10, GTF3C4, EXOSC8, SLC38A2, DALRD3, DUS2, AMD1, HEMK2, PPA1, VPS37C, DHX15, TELO2, ZNG1E, MYH10, RPL7L1, TLE4, CUL4A, LIG3, UBE2E1, AFG2B, PRELID3A, CIAPIN1, ZNF706, PRMT5, ING5, HES4, POLD1, TOMM20, UMAD1, CNST, ZNF207, SFPQ, REV3L, PTCD2, SUPV3L1, CECR2, PDXK, HDAC2, SP4, TATDN1, PSMG1, ZBTB40, AKT3, DUS3L, UCK2, NUP54, PHF3, CD82, NSMAF, AKIRIN2, RPL37A, RPS6KA5, HNRNPR, HNRNPF, TACC2, NDUFA10, STT3A, CARNMT1, KLF16, TNFRSF1A, TFAP4, SLC20A1, NRAS, ROCK1, USP14, TIMM50, DHX33, MRPL48, POLR3D, ALDH18A1, REPIN1, PYCR3, RPS16, HSPA8, XPO6, KDM4C, OXLD1, ITGB1, SUV39H2, LRPPRC, SLC7A5, C1QBP, DAZAP1, IMPACT, NFYC, GCN1, ETV6, UTP18, HNRNPU, CENPP, RIOX2, H2BC10, SCAND1, CD63, RPL35, EBPL, METTL3, ZC3H15, METTL21A, NARS2, THOC1, NXT1, P2RX5, RPIA, UTP11, ITPA, THOC7, MRPL24, RPL34, DIAPH1, ANAPC13, CCNE2, PLD6, SLC25A51, NOCT, AKAP9, SLC2A4RG, GNB1L, HSPH1, CHORDC1, IARS1, BCAT1, RPL26, NOL4L, UTP20, RUVBL1, ARL4A, PEX5, COA6, MTHFD1L, RPA1, RHBDD3, RPS24, EIF3CL, ADAMTS3, TPT1, KAT6B, MAP2K3, RCOR3, RPL12, COMTD1, IGF2BP3, PRMT6, KMT5B, BOD1, CHCHD4, PDHB, RGS10, FBXW8, ZNF398, DDX1, USP32, TRIB1, RPS6, VMP1, PUS7, ADGRG1, IREB2, EIF5A, MRPL40, RCOR2, POLR2D, H2AX, ZNF496, VMA22, PNPT1, HACD3, UGDH, BCOR, MPG, ANKRD31, SMC3, LARP1, RPLP1, SHLD2, MAK16, RPS12, ISYNA1, TTI1, GCFC2, NFIA, TIMM8B, BLOC1S6, ID3, NAPEPLD, ETF1, TOP1, POLR3F, RPL18A, U2AF1, CAPRIN1, RUMY4, CNDP2, MRPL45, SECISBP2, AIMP2, FAM117B, MTDH, PNN, TDRP, DARS1, GOLIM4, NUCLEOLIN, XPO1, VPS36, NOL10, UGGT1, CARS2, RPGRIP1, CCT7, DNAAF2, HOXA9, CCT5, KIF23, EIF3E, TMEM248, GABPB1, SCLY, TMEM9, FKBP10, SQSTM1, OGA, DUSP1, AGPAT5, ARB2A, NME2, RBM25, ESD, RBM39, PABPC1, YBX3, RPL6, FAAP20, RPL27A, PPAN, DNAJA3, EIF4A2, FARSB, CCDC88C, PFN1, SELENOH, SORD, EIF4ENIF1, ELOC, YWHAE, RPL31, TERF2IP, CASC3, KICS2, RACK1, RPL15, MIMS1, METTL8, ANP32A, RNASEH2B, CDK8, HNRNPA3, UTP3, MSTO1, NAA38, TXNRD1, CCNB1IP1, CCDC86, SENP6, NFIC, KCTD15, GDI2, LETM1, EXOSC3, RBPJ, ZNF565, RPL37, UTP25, DYM, PCBP1, SPIN4, URB1, CMSS1, CTSA, UBIAD1, CDCA7, EXOSC5, CEBPB, APMAP, KCMF1, XPO4, FBXO5, ARPC5L, ATF4, E2F6, WDR77, MARS2, IPO7, SETMAR, KPNB1, FUCA2, KHSRP, ACTB, TIMM9, UBE2V2, FOSL2, SLCO4A1, TDG, LRRC8B, NDUFAF4, PPP2R2A, USP17L10, TUFM, UQCR11, MTF2, SMYD2, USPL1, MRPS34, PSMB3, ADIRF, PCF11, NUP35, RPL17-C18orf32, ZNF581, CEBPZ, CCT2, RPL22, RIF1, LDHA, SEPTIN11, MDM2, CHD9, MNT, CSE1L, FUBP1, EIF6, ZNF598, SNRPE, PTGES3, SQLE, ZBTB7B, POLR2B, RFC4, TXN, MRPL12, TRIM71, RPL7, EIF3A, GNPNAT1, MRPL3, PMM2, SYBU, MAT2A, CDC7, GOLGA5, CPSF2, MCM4, SUPT3H, DHX9, VGF, UBE2D3, RPL29, SNU13, PUSL1, TSR1, KLF6, TOMM70, C6orf120, TSLIG3A, PTMA, EEF2KMT, DZIP1, GPR137, MICALL2, MRPL17, HNRNPH1, OR2V1, PNO1, SEPTIN9, RPS3, PHIP, TRMT1, PPIA, MYBBP1A, E2F3, SRL, SLC38A1, NLE1, CLNS1A, SFSWAP, ZNF395, DFFA, TARS1, HK2, WDR74, UTP14A, PUM2, ASAP1, NR1D2, C6orf52, LZTS2, SRSF6, RBFOX2, SLC19A1, SLC7A1, SCMH1, ARHGAP11A, PPP1CC, IFRD2, COXFA4, CREBZF, CTBP2, TSEN2, DHX35, EIF3M, CXXC5, CDKN3, ALG2, USO1, KPNA3, HAGHL, ZZZ3, BHLHE41, DAP3, SLC39A14, DUT, DIMT1, RPS14, GARS1, ALDH3A2, MIX23, RPS11, NME6, POLR3E, MTHFD2, RPS17, TXLNA, DOK1, ZIC2, EEF1G, ARL5A, RPL22L1, TASOR, RMP64, BRIX1, DGKD, TFAM, HIGD2A, SMPD4, CISD1, TAF15, ILF3, EEF1B2, DNAAF5, DCAF4, RPL36, ALG3, SLC33A2, CSTF1, GABPA, SRD5A1, MTPAP, RPSA, AHSA1, HIRIP3, DHCR7, RPL19, ULK3, ELP2, OSBPL1A, RCOR1, UTP23, AMPD2, PRDM10, RPL26L1, FOXJ3, ZNF3, UBE2G2, RNPS1, NUTF2, RPL39, RPS28, CHCHD6, RNH1, ZNF668, WEE1, MACROD1, MSL2, PSMA1, ARL1, LUC7L2, UBQLN4, ACTR3B, DDX5, THAP9, RPL11, ACACA, YWHAQ, ZNF202, NT5C3A, IGF2BP1, UBAP2, TBC1D14, STX2, GLYR1, SLC2A4, WBP4, DNAJC2, AKR1A1, TNPO2, KDM3A, DDX46, ST3GAL3, TTC4, CCDC124, SPRED1, RPLP2, MTAP, SRSF7, EEF1D, ZNF239, KEAP1, ANKRD17, ASPHD1, KPNA4, SLBP, ARHGEF10, MED17, TLL1, BTF3, TMEM147, RANBP1, CSTF3, HMGB1, ZKSCAN2, ERF, UBFD1, WDR36, CCT4, ZCCHC7, RPL10A, HNRNPH3, RNF138, PDIA5, EEF1A1, MARCHF6, NUP153, FAAP100, ANKRD28, RNF44, RPS15A, MTR, NOL11, SLC12A9, C6orf62, TCERG1, BRWD1, TSACC, CSAD, PFAS, C2orf80, GAR1, NAA25, ZNF33A, RPL4, FAM234A, MAGEF1, TADA1, NME1, CCND1, HNRNPDL, RNF145, GGACT, HMGA1, FEM1A, RRP1, PTGS1, DHX30, HSPA9, RPL13, SEH1L, MAZ, CBX3, RRP1B, PCID2, GRIN1, ECHDC1, DDX18, HSPA4, PPP3CC, RPL38, STMP1, EIF3B, METTL5, SLC4A2, THAP4, LRATD2, TMED7-TICAM2, METAP1D, U2SURP, CNBP, LARP4, TRERF1, TMX2, GTF2H1, SMARCC1, SLC25A38, UBAP2L, DCTPP1, FCGR2A, PDCD4, APOLD1, DPH2, OR11H2, VMA12, HSPA5, GGCT, HNRNPA2B1, RPL24, CPSF6, WDR4, KMT2D, NPM1, ZNF655, LDHB, URI1, RHEB, PALB2, FAM86B2, TIMM44, IRF2BP2, HSP90AB1, UBA52, MRPL4, RPL7A, RPS10, PCOLCE2, ANKMY1, ADK, NCOR2, PPRC1, UBR5, PACRGL, BHLHE40, G6PC3, RPN1, ADRB1, FASTKD3, GPN3, ZFP36L2, SAMM50, MATR3, HHAT, KBTBD6, EIF4B, SMTN, CCN1, COA7, CNIH3, PEMT, PAXBP1, EIF3D, EIF4E, SCD, RBFA, CLOCK, GNL3, CENPX, NDC1, ITFG2, PDZD8, JADE1, CAP2, MCM3, CDC42EP1, PRMT1, SFXN4, ZNF121, CRLS1, MXD3, SF3B3, MMAA, POLR2L, USP36, TMA16, TASOR2, RPS26, UCHL3, RPS15, TAF4B, ZBTB45, NR1D1, TRA2B, TRDMT1, HEXIM2, MRPL15, SREK1, SGTA, POLR1D, GIT1, EEF2, IMPA2, TMEM53, IFT140, NUS1, LIN28A, LUC7L3, NAA50, CLTC, PUM1, UBE2D2, QTRT1, NOLC1, PRDX4, SNAI1, MTX1, CDK4, NACA, NT5DC3, AZIN1, HNRNPL, SNRPB, YTHDF2

Column: NIHMS1694738-supplement-Supplementary_Table_2.xls-Sheet1-Unnamed_9
Caption: Fig. 3a, with 958 MYC binding sites being significantly down-regulated at this time point (**Supplementary Table 2**)
Genes (1073): RPL9, SPEN, HNRNPH1, ADK, CTBP2, IFT140, POLR2L, EPOP, TACC2, DDX18, YWHAQ, EIF5B, FASN, DUS3L, METTL21A, MSL2, USP43, KRAS, ADAMTS1, JADE1, MRPL45, VDAC1, CDK8, DMAC1, POLR3D, DDX54, DIMT1, GABPA, RPL11, CHCHD2, TLL1, SCFD2, ALDH18A1, ZNF33A, RPLP1, CCT7, SRPRB, CENPX, MRPL40, AKT3, XPO4, EIF3J, RPS23, CCT5, TBC1D14, NHP2, PALD1, PPP1CC, FEM1A, CSTF3, IFRD2, SREK1, HES1, G6PC3, DDX19A, PTCH1, SLC25A38, HNRNPA0, SLC38A2, SETMAR, PIEZO1, ARL5A, FGFR2, SLC30A1, FBXO5, TSACC, GADD45B, CBX3, MTF2, FAM174C, SLC35E2B, EEF2KMT, ID3, UTP25, EXOSC3, ERF, EIF4E, TWNK, EIF2B5, SEH1L, SLC7A5, GNL3, NUDCD1, LTV1, ITPA, HES4, FRG2B, ARPC5L, PHF3, DHX35, RBPJ, RPL14, NDUFAF8, SFPQ, PES1, RPS24, FARSB, MDH2, GAPDH, DNAJC2, UBAC2, RSL1D1, NME2, PDZD8, CARS2, MYH10, SECISBP2, ZNF395, RPL32, DNAAF5, CDC16, RPL22L1, TRA2B, GPN3, SLCO4A1, POLR3E, TXNRD1, HACD3, ZNF239, PTGS1, RPGRIP1, EIF3A, TIMM9, JADE2, PDXK, EIF3H, RBM25, IREB2, NCOR1, COXFA4, PDHB, RPL12, BRD9, LETM1, PDCD4, DGKD, NOL11, KPNB1, PUM2, CDC7, RPS6, GTF3C6, RHEB, SNU13, UBFD1, DDX5, MSTO1, HHAT, MDM2, URB1, GCSH, NAA38, ARHGEF10, RIF1, CIAPIN1, UMAD1, MRPL12, CRLS1, SRM, HK2, RPL37, LZTS2, PABPC1, RPL18A, AMOTL2, KLF6, POLR3H, PLEC, HMGA2, CD82, CALM2, PCF11, ECHDC1, TNRC18, RPL6, RPS26, ARHGAP11A, HNRNPUL1, POLR3F, ADIRF, DARS1, JAK3, GMPS, GNL2, CTTN, SPRY3, DDX46, CASC3, ARL1, PDP2, DIAPH1, CNIH3, ZBTB45, POLR2D, YWHAG, INO80, GFUS, IGF2BP3, FASTKD3, NPM1, RPS16, LDHB, SLC2A4, SPIN4, SHISA3, CCN1, U2SURP, XPO6, RCOR3, NACC2, USP10, HECTD1, SLC20A2, SCLY, GGACT, DZIP1, MTAP, EIF3CL, PFAS, ANP32A, AEN, LUC7L2, RRS1, VMA12, DCTPP1, BCL11A, PTGES3, SMC3, CLTC, IER2, RIOK1, SEPTIN11, RPL35, CNOT9, RPL7, FHL2, SSR1, DHCR7, ILF3, TSR1, RASA3, NOP56, STX2, GCFC2, ATP5F1E, KREMEN2, ZNF628, RPL34, RPL23A, PDSS1, POGLUT1, HSPA4, KAT6B, SFXN2, ANAPC10, RPL26, ANGEL1, INTS1, BEST4, CEBPZ, SRSF6, CUX1, AJUBA, DBP, GOLGA5, NAA50, MRPL17, FASTKD4, SMYD2, PEMT, TMA16, CLOCK, ZBTB7B, DDX21, MRPL4, SCO2, EIF3D, RPL23, ITGB1, SEPHS1, GEMIN5, THAP4, RPL13, PALB2, S100PBP, USO1, GRIN1, NXT1, ZC3H15, TDRP, EIF2S2, CD164, PLK3, EIF4A1, SYBU, RPUSD4, EIF3E, RNF145, POLD1, FAM117B, PCOLCE2, RANBP1, PSMB3, IBTK, MDN1, DAZAP1, NUP35, ANXA2, ZCCHC7, HNRNPDL, TXLNA, SMIM12, GRPEL1, SMARCC1, HSPD1, DPAGT1, AATF, SLC30A7, THOC5, NDUFAF2, SMPD4, NCBP1, ACACA, ARL4A, AKAP11, WDR36, SQLE, TRDMT1, TCP1, RPS19, ACTR3B, SACS, PCID2, SUPV3L1, PSPH, C6orf62, ZNF121, PYCR3, SP4, SNRPB, CMSS1, CCNE2, RPS28, BMI1, WDR74, TUBA1B, CD63, RIOX2, MRPL3, PSMD14, U2AF1, PPA1, RNASEH2B, MXD3, FOSL2, RPS17, CEBPB, MTHFD1L, PSMC4, SGTA, PDE4A, TAF15, RPL3, ATXN10, SLC39A14, RABEPK, KIF23, MFSD11, NDUFA10, FUCA2, PUS7, BYSL, ZBTB44, TRMT61A, PNPT1, ADNP, LARP1, EIF6, UGGT1, KLF16, UTP23, TRIB1, EIF3B, HNRNPH3, NRAS, GART, ATL3, ELOC, HSPA9, COA7, ZNF565, FOXK1, RPL39, RPS2, MIMS1, HNRNPL, SQSTM1, TFAM, TCERG1, POLR2B, C6orf120, IPO7, RPL7L1, RPL22, MIX23, NOL7, BCOR, AKIRIN2, HNRNPU, CDK6, ZXDA, ULK3, PIMREG, LAMC3, AHSA1, SRL, LIN28A, PTMA, TNPO2, EEF1D, PRELID3A, NDC1, MRPL24, EIF4ENIF1, CAP2, SORD, QTRT2, NFYC, ZBTB5, HEMK2, NAA15, LDHA, CSDE1, PAFAH1B2, NUMBL, CPSF6, CAND1, UBE2D2, SLC2A4RG, MAN2C1, POLE4, E2F3, CARNMT1, TPT1, ELF2, IMPA2, USP36, RPS14, ZBTB40, GAR1, BRWD1, NUP42, RPS6KA5, ATAD2, THOC1, GEMIN7, ISYNA1, RPL29, RCOR2, RPL31, HMGA1, PRMT6, RRP9, TTI1, SNRPF, CECR2, DHX9, PSMG1, EXOSC5, SUPT3H, VDAC2, COQ4, SNRPD1, SSB, ANAPC1, HNRNPA2B1, OXA1L, REPIN1, AZIN1, RPS11, IARS1, HSPA5, RFC4, DALRD3, CDCA7, KNOP1, PLEKHG4, SNAP47, LMX1B, ZFP64, PSMA6, MLXIP, KMT5B, CCNB1, DUS2, SLC20A1, ZNF581, NCOR2, GPR137, SNAI1, YDJC, TTC4, RRM2, UBE2V2, ACTB, RBFA, ANP32B, RMP64, PPIA, DPH2, RCL1, CCT4, DNAJA3, ADCK1, TIMM50, RPL17, GNB1L, RACK1, RPA1, EBNA1BP2, RPL26L1, RPL27, ANKRD28, BOD1, LARP4, KICS2, MAT2A, MACROD1, HMGN2, RPS25, CD320, SLC25A51, ANKRD31, PPARGC1B, SUPT16H, CD247, THNSL1, AMPD2, RPL10A, CSTF1, MDM4, RPL24, MRPS30, UTP18, KPNA3, MRPL15, CCNB1IP1, CIPC, SHLD2, RNF44, C9orf43, TMEM147, IRF2BP2, URI1, AMD1, SLC25A13, METTL8, DUT, CCDC6, SNRPE, WBP4, NR1D1, RTKN, ERC1, FOXN2, TELO2, MATR3, TARS1, AKR1A1, HHIPL2, AIMP2, ATIC, CHD9, MCM3, RPL19, AKAP9, ZZZ3, NAA20, APOLD1, SNX27, VTI1A, CLEC11A, MCM7, RUMY1, YTHDF2, GOLIM4, GSE1, RPL37A, FJX1, BOLA2, COMTD1, ESD, CALM1, MTDH, FAAP20, OGA, ZNF207, AFG2B, RPL36, EIF2S1, RPS7, CCND1, STT3A, CCDC88C, NT5DC3, VPS36, PCBP1, MTR, PEX10, GET4, PRDM10, RGS10, ALDH3A2, XPO1, NOP58, PSMG4, METTL1, RNPS1, ETF1, CXXC4, RRP1B, TNFRSF1A, MNT, HDAC2, NOCT, PAICS, ENC1, ALG3, EIF4A2, TMEM248, PRMT1, MTERF3, PAPOLA, PRDX4, MGAT2, PAXBP1, RUVBL1, DOK1, EEF2, TRERF1, SLC4A2, CNBP, HMGB1, RFX3, U2AF2, PWP1, LRR1, LRRC8B, ZBTB35, RPLP0, TRPC4AP, USP17L10, CCNL1, TSC22D1, MYLK4, TMED7-TICAM2, LRPPRC, ADAMTS3, WDR77, UQCC6, MTF1, RNH1, TMEM53, FZD2, TOP1, UBA52, YWHAH, CNDP2, DLX3, ORMDL1, IMP3, UBQLN4, NUTF2, MARS2, PINX1, HDDC2, HNRNPR, AK4, HNRNPK, ATF4, SEPTIN9, TADA1, MRPS34, CXXC5, PCNP, DYM, RPL5, CEP290, EEF1B2, MTX1, EEF1A1, BZW2, BLOC1S6, SFSWAP, METTL3, TLE4, IMMP2L, RPS10, EXOSC8, EBPL, SERBP1, SYNCRIP, UTP4, UNG, LUC7L3, HNRNPF, CSAD, RPS27A, BTF3, KBTBD8, GIT1, TOMM70, PDIA5, USP39, KMT2D, CISD1, RPIA, CUL4A, LRATD2, UBAP2L, HSP90AB1, SRSF1, SPHK2, OXLD1, IGF2BP1, UFSP1, TASOR, C10orf143, TSLIG3A, REV3L, DOT1L, MAZ, OR11H2, RPLP2, NAMPT, NSMAF, TRIP6, GRWD1, SCMH1, KDM3A, THUMPD2, UBAP2, SAMM50, ANKRD27, RUMY4, POP1, CHCHD6, SF3B3, TTC32, OR2V1, TMX2, RBM39, MTHFD2, HNRNPD, DUSP1, ODC1, UTP20, PUM1, DDX42, MRTO4, ELP2, C1QBP, SCD, TUFM, CNPY3, MTPAP, MAFK, TRIM71, RHBDD3, ADRB1, MAGEF1, FAM234A, FOXJ3, CMC1, ZBTB25, CDC123, ANKMY1, CIRBP, HSPA8, RPS3, CDK4, CDC42EP1, ALG2, EEF1G, TAF4B, SSBP4, UBE2G2, PPP3CC, TDG, FAAP100, AGPAT5, THOC7, PMM2, TERF2IP, STMP1, PNO1, IKBKB, PLD6, MAK16, RAN, TAF1D, OR11H1, DHX15, NUCLEOLIN, VPS37C, FUBP1, HEXIM2, KPNA4, KEAP1, ZNF398, FAM86B2, SENP6, DNAAF2, COPS7A, NDUFAF4, GTF3C4, ST13, APMAP, CDKN3, HAGHL, OR4C46, MBLAC2, CAPRIN1, CLNS1A, KBTBD4, ASAP1, NAA25, ZNF598, GNPNAT1, IMPACT, SFXN4, METTL5, RBM28, ST3GAL3, PHIP, SLC7A1, KCMF1, TRMT1, SMYD5, CENPM, GCN1, PRMT3, ADGRG1, NOL4L, DHODH, RPS15A, TASOR2, RPL38, DHX30, RRP1, OLA1, CCDC124, FBXW8, WDR43, EIF3M, TATDN1, ING5, L3HYPDH, MICALL2, BRIX1, RPL7A, SPRED1, CSE1L, NAE1, UQCR11, P2RX5, ATR, SMTN, CENPF, BCAT1, MCM4, H2AX, SPTBN1, RCOR1, ARHGDIA, RBFOX2, GLYR1, EXD2, ANKRD17, DDX1, ZNF706, ZNF3, GABPB1, MAPKAPK5, TXN, PACRGL, RAD23B, HOXA9, TMEM9, CCDC86, POLR1D, UBE2D3, HIRIP3, PM20D2, TBCA, YWHAE, ISCA1, REXO1, RPL27A, SLBP, ELAC2, VGF, USPL1, RPS12, SIRT1, NARS2, TSEN2, NOC3L, UBR5, MMAA, MED17, KBTBD6, ADO, NUP153, WDR4, SNX5, METAP1D, HIGD2A, TYSND1, TATDN2, GDI2, ZFP36L2, DDX55, SELENOH, GTF2H1, CREBZF, EEF1E1, ETV6, USP14, MYBBP1A, FKBP10, KCTD15, CHORDC1, GGCT, TFAP4, EIF4B, TARBP2, ZNF202, CNST, SOCS4, PPP2R2A, ANKRD36, ZKSCAN2, CCT8, NFIC, PUSL1, C2orf80, TIMM8B, RNF138, RPL15, SPRYD4, SRSF7, NT5C3A, RPS15, RPF2, NLN, PRMT5, RPL30, ZIC2, PPAN, ZNF655, MAP2K3, ZNF263, DLAT, UCHL3, RAD51D, SCAND1, YBX1, FCGR2A, QTRT1, COX20, NACA, RBM3, UTP14A, PSMA1, BHLHE40, TMEM192, NUS1, NOLC1, SRD5A1, DHX33, NR1D2, TIMM44, CPSF2, MARCHF6, ZNG1E, PUM3, LIG3, NUP54, TENT4A, MRPL48, NRARP, UBIAD1, ITFG2, SLC19A1, PNN, PEX5, VMP1, TRMT5, YBX3, UGDH, ZC3HAV1L, UTP3, NOL10, COA6, UBE2E1, ASPHD1, ANAPC13, WEE1, RPN1, NME6, SLC33A2, CHCHD4, SLC12A9, ZNF668, DFFA, FKBP5, MPG, NMRAL1, CTSA, PPRC1, PA2G4, SKIDA1, NOP14, VMA22, ZNF496, GTPBP4, MYO19, USP32, FCHSD2, UCK2, QRSL1, C6orf52, SIGMAR1, DMAC2L, E2F6, HINT1, CCT2, DAP3, BHLHE41, ROCK1, ZNF391, UTP11, NFIA, OSBPL1A, RTN4R, RPSA, TOMM20, PTCD2, RPL4, GTF3C2, SLC29A2, HSPH1, NME1, TXNL4A, NLE1, SLC38A1, TNKS2, THAP9, DCAF4, RPL36A, RPS3A, PCBD2, NAPEPLD, KDM4C, SUV39H2, NIFK, EIF5A, PLAC8, CCNT2, PPIL1, PFN1, CENPP

Column: NIHMS1694738-supplement-Supplementary_Table_1.xls-MYC_BAF155_BRG1-Unnamed_14
Caption: of MYC are captured in the genes associated with MYC-SWI/SNF, regardless of BRD9 presence (**Supplementary Table 1**)
Genes (564): RPL22, ZHX3, NUCLEOLIN, ZBTB7B, USP14, RAD23A, TSR1, LRATD2, MRPL17, E2F5, EIF3E, TRIP6, ECHDC1, JMJD6, BOLA2, ZNF598, CCND1, IGF2BP3, PEMT, P3H4, IMP3, UCKL1, BMP4, ZNFX1, CUTA, TSPAN4, CNST, FUS, ERP29, HNRNPU, CDK4, EIF4H, NR6A1, SLC7A5, GUF1, ZNF621, ZZZ3, FOSL2, REXO4, SMC3, CHTF8, GCN1, SLC35B2, MTHFD2, TMEM9B, SIGMAR1, ATF4, PEX10, PRMT3, SNRPD1, PAFAH1B2, NDUFA7, SNAI1, RPL24, ANAPC7, DIAPH1, NAGLU, YTHDF1, HMGN2, RRP1B, RPL18, LDHB, IRS1, GART, SUPV3L1, SLC6A9, WDR36, RPS19, RPS3, DDX54, CCDC124, MTHFS, GFM1, PDE4A, ING5, UBAP2L, DUS3L, CCDC6, EXOSC4, DYM, SMIM20, TXLNA, PPP2R2A, AHCY, TSC22D1, PRDX4, ZBTB1, MTERF3, SERP1, FOXK1, TOMM34, GRWD1, GDI2, TMEM147, ODC1, INO80, ZBTB35, ZNF3, GPSM3, KEAP1, KDM6B, HDAC2, CCDC40, SERBP1, HS3ST6, AATF, PTPRS, HNRNPDL, ACTR3B, TNRC18, THADA, ZNF706, BRD9, EIF4B, PRR3, HNRNPF, RBM4, RRS1, RIDA, SPNS1, SCAP, LRRC8B, UIMC1, TASOR2, SLC7A1, RPS12, IGF2BP1, RPL12, HNRNPH3, SEC31A, PARP3, CBX5, TAF6L, COX18, DFFA, IGF1R, TFRC, C9orf43, LARP1, PES1, HMGB1, ABCF3, RPS23, GPN3, UCP2, DCK, ATXN7L3, NRF1, PNKP, UBE2Q2, SLC3A2, YWHAZ, RPS11, ANAPC10, RRM2, DNAJC9, RPL15, PRMT1, MAGOHB, MGME1, NOL10, GAPDH, REPIN1, NADK, HYAL2, LAMP1, NUTF2, RNF138, WDR74, NDUFAF4, PDXK, NEFH, RBM19, NOP14, GPHN, RANBP1, IRF2BP2, DNPH1, RPL10A, BICD1, MTPAP, SLC35F2, PALD1, RPL35, MRPL3, DAZAP1, RUVBL1, POU2F1, HEMK2, MRPL43, TARBP2, NACA, RPS6, HMGN4, TMEM14C, APEX1, FBXW8, CCDC85B, ZNF276, PABPC1, RPIA, ZNF581, ARHGEF10, DCAF4, EPM2A, RANGAP1, MSL2, RPLP1, PA2G4, SLC38A1, CCDC47, GZF1, PSMB3, DNAJC30, MRPL20, DYRK3, SEH1L, PTDSS2, ENOSF1, RPS16, ATIC, PUM3, ARHGDIA, DUSP2, SMTN, PLK3, GLUD1, CFAP418, HMGA1, METAP1D, CLUH, TAF4B, NUS1, HES4, ISOC2, GTF3C4, ZBTB37, SURF6, TIMM13, NR1D2, CAND1, HSP90AB1, ILF3, SLC49A4, TET3, NKAIN1, TRMT5, ABCC4, RPS8, FOXK2, C6orf62, KLHL21, HNRNPL, RANBP2, PRRC2A, FADS2, PIGW, SIRT1, MRM3, CCDC88C, PRORP, GOLIM4, EIF3D, ARMC10, ZNF121, USP32, SLC33A2, IFRD2, MIEF1, RPL32, UBAP2, RPL23, ADNP, GALNT7, SOX12, MNT, CD63, KMT2D, CCT7, GNL3, ZSWIM7, EIF5A, PCBP1, POLR1D, OLA1, COPS7A, ATR, SLC29A1, PRELID3A, ADK, POLR3D, VWCE, CIB1, NUP35, ZFP36L2, FXN, MRPL32, SLC4A2, DBF4, SLC25A33, MIMS1, VARS1, PSMC4, ZNF263, POLR3E, RNASEH2B, TRMO, SQSTM1, ZNF565, PRKRA, TIMM44, DNAAF5, SLX1A, URB2, NAA25, RPS24, KLF16, UBQLN4, DNAJC11, GTF3C2, CDC42EP1, NCBP2AS2, RPLP2, RNPS1, LDLR, SCD, GATC, TFAP4, PTBP1, SLC25A13, SYNCRIP, NOP16, FASTKD4, TCF3, KIAA0586, RBM39, PRMT2IP, ADSL, RPSA, TYSND1, RPL8, TMA16, KDM3A, GPATCH4, PPRC1, HBQ1, ADCK1, CENPF, USO1, APRT, EIF4G1, NCOA5, ELAVL3, HAGHL, UBE2Q1, PTMA, METAP1, NOM1, TRAP1, UBE2S, PUS7, PRSS48, SSBP4, ANP32B, NUMBL, RPL36, USP36, SRM, IMMP2L, CSTF3, SMAD2, NAT10, SLC2A4RG, SLC25A10, PHB1, RNF145, YDJC, MEPCE, NADK2, PDHB, TRMT61B, RCOR2, RPL14, PTRH2, FPGS, HNRNPR, RPL18A, EEF1A1, VDAC2, DPAGT1, MAP2K3, MRTO4, ESRRA, EEF1B2, HDHD5, RPL7A, MTHFD1L, PYCR1, FASN, DNAJC2, PSME3, PDPR, E2F3, ANP32A, NOL8, NME1-NME2, NOP56, ARHGAP45, XRN2, STK25, TEX10, SNRPE, MGA, MTG1, DUS2, RPL23A, ARSG, C1QBP, LDHA, DDX1, RRP1, EPOP, SFSWAP, MXD1, GGACT, FAM174C, RASA3, RPP40, PLD6, TCERG1, UBE2D2, LIN28A, SETD6, SLC39A14, PSD4, MAT2A, METTL8, GET4, NDC1, FARSA, HSPD1, PDP2, PFN1, RWDD1, PPIA, FOXO3, EIF2B5, DNLZ, ZC3H15, PHB2, AK6, MRPL42, AP1S3, BCL7C, ASAP1, CNBP, VPS52, RPA1, RPL36A, DHCR7, SOS1, ME2, TRA2B, TUBB, BRD2, GEMIN7, EIF4A1, TBL1XR1, RPS29, HSPA9, DHX33, LTV1, DHDDS, RPL5, NOC3L, SRSF7, SLC16A1, CIRBP, RACK1, KREMEN2, LZTR1, IMMT, RPL13, UBFD1, G6PC3, NRAS, CBX3, UBE2G2, DTD2, SLC20A1, SEPTIN2, L3HYPDH, RMI1, NOP58, SMYD2, NUP62, SMYD5, IPO7, LFNG, XPOT, MCIDAS, KPNB1, NT5DC3, NOL7, NLE1, MAPKAPK5, CLN6, EIF4E, IARS1, C15orf61, YWHAE, CCND2, C8orf58, RPS15A, CDIP1, HMBS, IMPACT, ZNF628, ULK3, SRD5A1, COMTD1, UCK2, DMAC2L, DNAAF2, SNRNP200, ZNF239, DDX55, UBA52, CTBP2, TLCD1, PTGES2, RPS2, VMA22, RPS14, NAA15, PNO1, ICE2, PWP1, PSMD9, SECISBP2, MBD3, MLLT1, RAB35, HHIPL2, EEF1AKMT4, NOLC1, SUGT1, NLN, PCOLCE2, RIOK1, ANKRD36C, ZNF783, MFSD11, GTPBP3, NME2, PAK1IP1, WDR43, CLCN7, BEST4, MACROD1, YARS1, SEC14L1, ALOX5AP, STMP1

Column: NIHMS1694738-supplement-Supplementary_Table_1.xls-MYC_BAF155_BRG1-Unnamed_15
Caption: of MYC are captured in the genes associated with MYC-SWI/SNF, regardless of BRD9 presence (**Supplementary Table 1**)
Genes (565): DMAC2L, ZHX3, CCDC85B, PDXK, COMTD1, HYAL2, SMAD2, SRSF7, AP1S3, PSD4, SFSWAP, C1QBP, ANP32B, HMGN4, RPLP1, SIRT1, RRS1, RUVBL1, SOS1, RRM2, MEPCE, CUTA, CCDC40, BICD1, PAFAH1B2, SCD, MRPL43, DPAGT1, ME2, RAB35, SLC35B2, ZSWIM7, UCK2, SRD5A1, RPL12, PYCR1, NLN, CSTF3, PRORP, BRD2, COX18, ARHGAP45, RAD23A, DNLZ, CBX3, ANAPC7, DNAAF2, DUS2, ATF4, NOP56, GNL3, CNBP, XPOT, PAK1IP1, CLCN7, MAPKAPK5, HHIPL2, SMYD5, RPL14, NAT10, MRTO4, UCP2, NRAS, TASOR2, CHTF8, HSPD1, MTERF3, SMYD2, HNRNPR, MIMS1, HEMK2, ULK3, SLC38A1, TSR1, ZNF706, TFRC, ASAP1, ZBTB7B, HNRNPH3, URB2, UBE2Q1, FAM174C, ZC3H15, BMP4, NRF1, PARP3, PDHB, MRPL32, GTF3C2, EIF2B5, GTPBP3, VWCE, SLC3A2, ADSL, LIN28A, E2F3, GOLIM4, UBE2S, ZFP36L2, ABCF3, RPL18, GPSM3, SLC16A1, TIMM44, IFRD2, PWP1, YWHAZ, DCK, SLC2A4RG, PTGES2, ARSG, HMGN2, SERP1, G6PC3, MIEF1, RCOR2, SLC7A1, IMPACT, RACK1, FOXO3, MNT, DNAJC9, SEH1L, HNRNPL, WDR43, METTL8, ING5, SNAI1, DFFA, RPS11, KIAA0586, NOP16, MLLT1, PES1, NT5DC3, DDX55, HSPA9, PEMT, C6orf62, NOC3L, SOD2, RIOK1, UIMC1, MTHFD2, POLR3D, HES4, POU2F1, RNASEH2B, TRMT5, RPS15A, TEX10, MSL2, DUSP2, PTMA, MXD1, NUP62, ESRRA, SNRPD1, PPIA, RNPS1, UBE2G2, SEC14L1, USP32, UBAP2L, INO80, LAMP1, CIB1, UBA52, ATXN7L3, EPOP, GPN3, DNAJC30, RPL36A, CIRBP, SETD6, IMMT, UBAP2, DTD2, POLR3E, UBFD1, HMGB1, EIF5A, ECHDC1, KDM6B, MTHFD1L, SCAP, BCL7C, HNRNPF, LRATD2, CENPF, LARP1, KEAP1, PPP2R2A, FASN, RANBP1, YWHAE, TNRC18, FUS, TUBB, ZNF3, TXLNA, UBE2D2, KREMEN2, PDE4A, GTF3C4, USO1, GRWD1, TYSND1, ANKRD36C, KDM3A, MGA, NOM1, IMP3, DNPH1, SLC29A1, PPRC1, IRS1, ENOSF1, ANAPC10, DNAAF5, MBD3, PTRH2, LTV1, TRMO, COPS7A, RIDA, SIGMAR1, FOXK2, ZNF263, FOXK1, ZNF276, MTPAP, CCND2, CDC42EP1, PUM3, NADK2, AHCY, GEMIN7, YTHDF1, RPS23, TRAP1, NME1-NME2, CCND1, NUS1, PHB1, NUTF2, ZNF598, FOSL2, PIGW, FPGS, TMEM147, NADK, TLCD1, SNRNP200, MACROD1, ZNF565, ERP29, C15orf61, TRMT61B, CLUH, ACTR3B, HDAC2, SNRPE, NDC1, SUPV3L1, STK25, THADA, POLR1D, RNF145, RPS2, NOL7, KLF16, DBF4, DYM, STMP1, REPIN1, PRR3, MAT2A, RPS29, ODC1, UBQLN4, DHX33, NUP35, CAND1, DDX1, ADCK1, VMA22, AK6, RPS24, GDI2, EIF4B, LZTR1, SLC35F2, DYRK3, RPL15, ZNF628, RRP1B, PLK3, ZBTB37, RPL5, PSMC4, SLC39A14, HBQ1, C8orf58, LDHB, TMEM14C, RPLP2, PHB2, SLC6A9, APRT, EIF4H, KPNB1, MRPL17, CBX5, PA2G4, ARHGEF10, RPS14, SLC20A1, EXOSC4, YARS1, SLC33A2, ADK, MRPL3, SLC25A33, EEF1B2, XRN2, PNO1, PLD6, RPL10A, LRRC8B, SERBP1, CDIP1, VARS1, TOMM34, USP14, GATC, NR6A1, SLC25A10, NOL10, OLA1, ZNF121, CCDC124, RPL35, TBL1XR1, ICE2, YDJC, TCF3, GGACT, NME2, CCDC6, RANBP2, ZZZ3, MCIDAS, TSPAN4, MFSD11, HMBS, ADNP, EIF4G1, HDHD5, GLUD1, PNKP, PTPRS, RPS16, RBM4, RBM39, TMEM9B, LDLR, SLC49A4, ANP32A, TAF6L, EEF1A1, NUMBL, NDUFAF4, NCBP2AS2, DHDDS, NACA, RPL22, WDR74, DCAF4, SURF6, RANGAP1, RPS8, PEX10, RPA1, TAF4B, MTHFS, HNRNPDL, PRKRA, TARBP2, EIF3E, PRSS48, SEC31A, BEST4, PRMT3, PDPR, BRD9, IPO7, VPS52, SPNS1, RPL32, DNAJC2, LDHA, MTG1, SLC25A13, DAZAP1, CDK4, NAA15, KMT2D, SYNCRIP, ABCC4, PRDX4, ISOC2, TRA2B, RPS3, DHCR7, MAGOHB, RPS19, ATIC, GET4, CTBP2, ALOX5AP, RPL24, GUF1, PRMT2IP, PDP2, P3H4, SLX1A, CFAP418, SSBP4, SMTN, IGF2BP3, HAGHL, TIMM13, NBPF8, E2F5, TSC22D1, PTDSS2, NLE1, PRMT1, SRM, RBM19, PRRC2A, RPL8, CD63, RMI1, SMC3, NOP58, CNST, RPL18A, NUCLEOLIN, BOLA2, RPL7A, MRM3, PSME3, GPATCH4, GART, PALD1, RPS6, REXO4, RPL13, HNRNPU, PFN1, DDX54, CCDC47, USP36, PSMB3, PUS7, NAGLU, MRPL42, TCERG1, DNAJC11, PTBP1, MRPL20, ZNF621, RPS12, GPHN, FASTKD4, VDAC2, FARSA, SQSTM1, GCN1, CCT7, RRP1, MGME1, TMA16, SLC7A5, NDUFA7, EIF4A1, RPL23, JMJD6, GAPDH, PSMD9, RASA3, PCBP1, EEF1AKMT4, SLC4A2, SUGT1, AATF, NOP14, IGF1R, ILF3, RPL23A, ZBTB35, FADS2, ZNFX1, SMIM20, GFM1, FXN, FBXW8, NKAIN1, WDR36, EPM2A, NAA25, RPP40, DUS3L, NCOA5, EIF4E, ELAVL3, ZNF581, GALNT7, DIAPH1, TRIP6, SOX12, RNF138, PABPC1, PCOLCE2, RWDD1, NOLC1, CCDC88C, NR1D2, HMGA1, IGF2BP1, RPSA, METAP1, IMMP2L, ARMC10, SECISBP2, ZNF239, UCKL1, GZF1, RPL36, RPIA, HSP90AB1, HS3ST6, L3HYPDH, KLHL21, PRELID3A, C9orf43, ZBTB1, ATR, NEFH, TFAP4, CLN6, APEX1, ZNF783, MAP2K3, TET3, METAP1D, ARHGDIA, IRF2BP2, IARS1, EIF3D, LFNG, NOL8, UBE2Q2
